Source: Rummagene, which extracts columns of genes from supplementary tables. Genes are given as human symbols even where the study used another organism, and not in the table's order.

Genes (352): BSPRY, KLHL33, TFE3, SLC39A6, SLC6A4, ZC3H7B, HSPA8, C11orf71, KAZALD1, PDZD4, HCCS, DDN, PAK1, SPATA2, TIRAP, COCH, COL27A1, ZNF628, TTLL1, MYZAP, USP20, OR2C1, MMD, CRTAC1, IPO7, PARVB, RAD51, XKR9, MNT, NYNRIN, SNURF, N4BP1, INSM2, ARMCX3, SLC12A5, USP12, DGKE, SMIM17, CAMSAP1, NAPB, SLC7A4, MPP7, UPF3B, DLGAP4, KLHL26, DENND1A, PLXDC1, NPEPPS, CRABP1, ZNF382, VRK1, FKBP1A, GALC, SRXN1, ZNRF1, PSMD13, PSD, SHISA9, FRAT1, OBI1, CDK5R1, RAD51D, TCEAL1, TMEM255A, ADISSP, CORO7, RELCH, GBA2, KCNK15, TMEM185A, PNMA8A, MBOAT7, SIM2, CDIPT, MYRFL, RASL10A, PPP2R1A, ESCO1, GSE1, LMO7, IRF2BPL, EEF2K, LDOC1, TOLLIP, RTN4RL2, LSM14B, SYNDIG1L, ZNF630, AAGAB, BBIP1, GLRA2, SPPL2C, FGF13, PIP5K1B, SKA1, SRRM4, ZFP64, MEI1, MARCHF9, PITPNM1, PLCB4, LTBP2, PNMA6F, TEDC2, AP3D1, EIF4ENIF1, UBE2G1, PDHA1, TMEM143, EIF5, GRAMD1B, SYNGR4, PYCR3, SYTL2, GABRB3, RPS6KA4, ABR, CSRNP2, TTC19, CALML3, DCAF12L2, ABHD8, SEH1L, NDUFAF5, TBC1D30, ALOX15, TMEM179, ADNP, NCBP1, BICDL1, TUBA1B, MYO5B, SRP54, TENM4, RAB14, ZNF689, RFC5, SKIDA1, PSPC1, LRFN1, CD99L2, PTGR3, NKX1-2, ALOXE3, CA7, NAB2, PLPPR1, GALNT8, ASB8, TXNDC11, ASMTL, RCCD1, KLK10, HS3ST3B1, ZNF25, SIRT4, GRIPAP1, ITGA3, POLR3F, STN1, AMN1, ZNF830, PPFIA3, DUSP3, GPRASP1, GSS, IRS2, FGF22, SKA3, CDK16, JPH3, BECN1, LIN52, KCNJ11, NBR1, RORA, IFNAR1, RNPS1, PTCHD1, TRIM37, EXOSC6, WDR13, SLC35E1, FBXL14, TOP6BL, EIF2S1, ZNF521, C11orf68, FAM110A, PLAA, SLC66A2, TMUB2, EPB41L3, AACS, SLC8A3, EPN3, MRPL42, ADAM12, CDCA5, PRDM11, ZNF335, DPF1, PPP1R3E, KHDRBS3, KIF12, CRK, KIRREL3, CCT8, HDIP1, MATK, WDR25, PIGS, SLC9A5, PRIM1, BORCS8, GABRA5, ZDHHC22, NEURL1, DOK4, TMEM106C, RASGRF1, CHGB, PRKACA, ABCA3, MBD2, CLMP, PRR36, RDH13, CSTF2, TCF25, ACP2, GRIN2B, CD276, FBXO16, SERP2, ARMH3, DOC2B, PDK2, DNAAF9, RLIM, ZXDB, USP25, PARP6, PCDH19, GAS7, REPS2, KCNK9, CREB3L3, NUDT14, ALKBH6, EIF3C, CDKN3, GOT1, SGSM1, IL34, RRP7A, LRRC56, TUBB3, CBLN2, MASTL, TM6SF2, KL, LANCL3, ARL2BP, CAPN1, PHLDB3, ARSL, RIC8A, ACOT4, MAB21L1, PABIR2, CBX8, KCNB1, EML1, RTL6, ASPDH, SPRED1, CPAP, NEU3, C14orf132, CTXN2, TAL2, AMBRA1, RPGRIP1L, LIG3, TK1, CTSD, FAM219B, ZNF239, TBC1D25, HSD11B2, GALNT16, DNM1L, UNC119, CRY2, SPINDOC, RANGAP1, GLB1L2, SESN3, SLC35F2, EIF1AX, SPPL3, LHX2, ZFP91, SNN, DNAJA4, TMEM266, CABP1, DBH, LYSMD2, BAHD1, EIF5AL1, PCSK1N, THOC5, CCIN, MYCBP2, PTPRT, AP2A1, MAP3K9, SH3GL2, DESI1, TRMT6, CIAPIN1, INSYN2A, CDKN2D, CAMKK1, NTN4, FJX1, TTI1, CACNG8, ZNF470, HAS3, ADPRHL1, CORO1C, ENTREP2, TBCD, IGLON5, BTBD6, PAFAH1B3, DNASE1L1, TMSB15A, SLC25A45, GNB5, SHC2, TBC1D22A, CHRM1, CEP76, OCEL1, TRIM9, VWA8, FBXL19, STAM
Column: elife-70779-fig8-data2.xlsx-Raw_enrichment_results-Unnamed_318
Caption: of the adjusted p-value of each term. See also Figure 8—source data 1 and **Figure 8—source data 2**  Enrichment results of the genes in the consensus module (colored ‘turquoise’)

Genes (347): OBI1, MEI1, MRPL10, DAB2IP, GPRASP1, TMEM229B, ATP2A3, PKP3, CEP170B, RRAGA, NEFH, LRRC36, PEAK1, SELENOV, GPRASP3, LRTM2, OSBPL8, SMARCA1, STN1, SPATA2, CDH22, MYO5A, WDR5, H2AJ, CBX4, PGAP4, ST8SIA3, C16orf95, WASHC2C, NCAM2, CCDC86, NOG, JSRP1, CRK, SYNDIG1, IFT38, CLMP, ANKRD16, ZNF473, SMG8, CTR9, CNTN5, CCNF, CABP1, FZD3, SYT12, STS, COL2A1, ANKRD42, CLP1, FAM222B, DCC, MPP3, NANS, CBLN1, AREL1, ZC3H7B, CDIPT, HLF, CAMKK2, ADNP2, TMEM35A, SHOC2, MBOAT7, RTN3, AP4S1, INSYN2A, USP11, XK, TMEM191C, RPH3AL, LTBP2, ADGRL1, DDA1, TIGD3, PPP2R1A, NSMCE3, LEO1, QTGAL, ELK3, NTN4, KCNE2, RHEBL1, MMP24OS, GAL, SH3KBP1, VAC14, RASGRP2, PISD, TBC1D24, NETO2, RAI2, SPATA7, CHUK, LMNTD2, SCAI, SREBF2, WAC, RASL11A, SIRT3, BRSK2, PRR19, SLC32A1, GLTPD2, CENPV, MAP2K4, ATP6V1G1, TGFBR3L, PLCB1, TRAPPC2, ARMCX2, GABRB3, TMEM8B, FRAT2, BICDL1, ATP23, FTO, HPS6, PEG3, CLIP3, RIMS4, NLE1, POLR3E, BEGAIN, TXNDC16, NETO1, KIRREL3, PRPH, ALG12, MAPK8IP1, LIG3, PNMA6A, SPNS2, PALM, SYP, HES7, TRMT61A, PTPRM, TMEM250, BCAS4, IDS, PACSIN2, BRSK1, FGF9, NF1, GPR107, SYNGR4, AQP11, ARMCX5, SEZ6L2, NDRG3, ZFR2, MARK2, ALDH1A2, CKAP5, ZNHIT2, NDFIP2, CABP7, CNNM1, SPINT2, MAP2K5, GCH1, NUP50, SLK, RAD51D, AP5S1, GSKIP, CACNB2, ARHGEF9, HSFX1, PGS1, SLC17A7, PARN, BBC3, COMMD3, ADAT1, SEC23B, YARS2, MADCAM1, AKAP1, SKA3, RAP1GAP2, TRAPPC9, FBXL15, GRK3, ZNF174, MAGEC3, PAK5, RAB18, STOML1, TPM1, CYP24A1, IGLON5, ACOT9, SHD, BTBD6, LDOC1, CCDC184, KCNN4, BTRC, BCL11B, ANKEF1, ZNF33A, DCLK1, CIPC, ABCC8, BICD1, TP53AIP1, CCDC106, SGSM2, ABRAXAS2, TTC19, DNAJA1, SLC35A2, CD99L2, TSLIG3B, CFAP119, TRMT2B, DDX10, ERICH6B, TPBGL, YJEFN3, MOCOS, CHTF8, TNFRSF11A, PIGS, SMIM17, LENG9, STXBP6, SS18L1, ARL4D, LRRC4B, PLEKHD1, KLHDC4, NXPH4, GAS6, MACROD2, FTSJ1, TMEM132B, DYRK1B, TP53RK, CNKSR2, SCN3B, YPEL4, GNE, EIF1AD, TFE3, UNC119B, IQSEC3, SYAP1, KCNJ14, MSC, HAS1, TMEM255A, FXYD2, STAC2, KCNA1, ME3, CIAPIN1, EVL, FRMPD4, ARL17A, ARIH1, SFTPA2, PABIR1, SAMD14, SIRPA, PRC1, DOK4, SHISAL1, COL27A1, TEF, LRRC4C, ESCO1, SVOP, CRABP1, DUT, LHX2, GRIP1, SLC9A5, RALGAPA1, NGB, SCRT2, PHLDA2, SCO1, PTPRE, MED26, ZNF618, TMED3, RSPO4, ADAM20, L1CAM, ZNF830, KATNB1, HAPLN4, SEH1L, PTGES3L, RPP25, RAB35, THAP11, ZNF623, RAD23B, PIP4P1, GCHFR, ATP8A2, TTLL12, DGKH, INHBE, GDI1, ATXN7L3, BORCS8, TIMP2, FAM135B, SYNDIG1L, MADD, SLC22A17, GABRG3, MC1R, ATP2B3, SCYL1, CARM1, OTUD5, MAGEE1, SUDS3, ZC3H7A, GRIK1, KCTD1, ENTREP2, ZNF528, AARS1, INSM2, CRIP2, CHRNA5, WDR13, TXNDC11, DNAJA3, HLCS, ATRN, RGS6, SRSF6, ARHGEF7, STX1B, ZNF567, POU6F1, SLC35D4, GRAMD1B, ZNF410
Column: elife-70779-fig8-data2.xlsx-Raw_enrichment_results-Unnamed_319
Caption: of the adjusted p-value of each term. See also Figure 8—source data 1 and **Figure 8—source data 2**  Enrichment results of the genes in the consensus module (colored ‘turquoise’)

Genes (352): GSTO2, DYNLT3, ITFG1, RHOV, CST6, DNM1L, SPAG4, NFE2L1, SIRAL2, SLC24A2, PCSK1N, SNAP25, RALGAPA1, CCDC177, ZNF707, SLC45A4, TP53AIP1, PHLPP2, SRP54, FBXO34, RBBP7, CATSPERG, ZNF549, MAP4K2, DBNDD1, GRAMD1B, ACYP1, CARMIL2, TMEM35A, KIF21A, CILP2, ZC3H7A, MED6, RMC1, SIN3B, SUPT16H, TMED3, APP, SCN3B, RRP12, HS3ST2, TOMM34, RDH13, ZNF382, DLK1, MGRN1, ALOX15, BAG5, ARHGAP44, AP2B1, TMED8, SLC25A45, RNF34, OTUD5, MPP2, TRAP1, ZNF668, MINAR1, TMEM268, SLC24A3, ACTN1, HSPA5, DUSP3, SIM2, OTUD7A, EML1, SLC4A8, MMD, GLRA2, SNAPC2, DOK5, TMX3, TOM1, PRDM10, RNF20, CANT1, ADPRM, ASPDH, UNC119B, TRIM37, NDFIP2, ATP6V0D1, CCNA1, RSPO4, CYTH2, APMAP, RASGRP1, MAP3K10, DGKE, GLA, TEX29, CPAP, PRPS2, EPN3, PDXDC1, R3HDM2, SLITRK1, UBE2G1, VPS53, TUBB3, TUBA1B, CALM1, TMEM132C, VAT1L, CARS1, COL5A1, UBE3B, DGKZ, ADAM12, RUNDC3A, ATP6V1G1, LYPD5, KCTD13, CACNA1C, DYRK1A, NOVA1, PSMC4, ACTR5, TTLL12, FAM161B, SPATA2, VRK1, MPPED1, TIMP2, LHX6, C2CD4C, HCN4, STAU2, LMTK3, FLOT2, TESMIN, RAB9B, ERC1, NCS1, ZFTA, EBP, CRIP2, ADNP, FBXL19, UBL4A, KIF12, SCAI, SMARCA4, FGF8, PPP1R3F, SLITRK4, ZNF33B, L3MBTL1, SEC14L6, THOC5, YEATS4, RASSF7, SLK, DMXL2, GPR137C, FSD1, CHRNA7, BCAS4, C11orf87, AQP7, RTL6, BEX1, CORO2A, ISM1, TRPC6, RERG, MYZAP, CCDC120, CAMKK1, RAB12, P2RX5, ATP6V0C, SERP2, ENTREP2, PLD6, NEDD4L, NAV3, GALNT18, PRMT1, KCND1, RAB35, CDH2, SMIM45, GABRQ, UTP14A, TMEM63C, PTPRE, VAMP2, CDKL5, ME3, PALM, CYP1A1, SLC35A2, SEZ6L2, SULF2, LIG3, NMRK2, PTF1A, SLC43A2, FBXO31, WAC, GPRASP2, EBF3, RNF6, AKAP8, AGAP4, POLR2C, CALB2, USB1, ESRRB, ZP1, PPP2R1A, NCAN, PTGR3, LRRC56, ATP2B3, LYLDT1, EDC4, TCF20, MAPK6, SSTR1, PFKM, RSL1D1, CHRNA5, TMEM185A, ZNF41, CAMKK2, SPATS2, OR13J1, FBH1, FHOD3, LRRC37B, ASPHD2, KIF5A, SHROOM2, SRRM4, ZNF582, UTP4, KLK5, CAMTA2, FGF9, MOB2, LTBP2, STIM1, PNMA3, BFSP1, OCRL, PPRC1, MBTPS2, AHNAK2, LRRC28, WDR7, NUDT21, LINGO1, EXTL3, CA12, ZNF829, TMEM145, KBTBD4, NIPA2, KLHL35, HCN2, VAMP1, CBLN4, NUTM2B, APBA1, NRGN, VPS18, AMDHD1, RAD51D, SNX32, SIRT4, APBA2, ZDHHC5, HEATR3, GRK2, RORA, TMEM74B, TBC1D16, C10orf95, ZFP91, AP1G2, PAK5, GTPBP3, PLPPR3, MOV10L1, PKP3, CAPN1, RNF24, SERGEF, DSN1, ZNF528, PARP2, CABLES2, FXYD6, ABITRAM, RCOR2, SEC16A, DEGS2, ZNF248, CENPV, SREBF2, FBXO22, AMER1, FBXL20, UBE2L3, CDT1, KATNB1, PPP1R9B, TTC39C, RUNDC1, SKIDA1, ATRX, ZNF749, SLC16A7, NOP56, KCNK9, CSTPP1, KCNJ14, ZNF519, TIAM1, RPRML, SIAH3, THRSP, POLR1E, FLT3, GDPD1, LANCL3, ATP6AP1, CDH7, AKAIN1, C1GALT1C1, TEDC2, STK35, CWF19L1, GNG7, ZNF28, SOHLH2, SLX4, CHUK, API5, CDK17, KLHL34, NLE1, PDZD4, LENG9, GRM5, ADRA2A, DCAF4, TM6SF2, IL11, CD99L2
Column: elife-70779-fig8-data2.xlsx-Raw_enrichment_results-Unnamed_320
Caption: of the adjusted p-value of each term. See also Figure 8—source data 1 and **Figure 8—source data 2**  Enrichment results of the genes in the consensus module (colored ‘turquoise’)

Genes (347): SLC2A13, PRPH, LSM12, ELK1, AZU1, PDZD7, NOG, ADCY9, MPND, DEF8, ZNF671, SEZ6, TRAP1, OSBP2, RILP, PRDM10, GAL3ST3, LMAN1L, MAP1S, ZNF468, USP47, KCNH3, EARS2, NAA20, HMCN2, GALR1, RHOF, VSTM5, ERICH6B, GTSE1, RTL1, CUL2, DHRS13, TM6SF2, DUSP4, IGHMBP2, ATF5, MBTPS2, NRGN, TP53AIP1, RORA, DDX28, WARS1, UBE2W, PPP2R5B, PKNOX2, GLYR1, ASB8, ZFP3, LRRC4B, SLC12A5, COX10, B4GALT6, TCERG1L, ARHGAP20, OCEL1, ADNP, SULT4A1, NPM3, TCF20, PNMA3, CELF2, JAG2, OLFM1, PIP4P1, DENND6B, GPR176, PPP1R16B, TTC39C, CAMKK2, CBFA2T3, ZNF667, HERC1, TEDC1, PHKB, SAMD15, NOLC1, FKBP4, ANKRD13D, MLLT3, HSPA5, SLC25A15, TSNARE1, MOCS3, ZNF556, GEMIN4, YJEFN3, FGF22, JPH3, NEDD4L, APAF1, RIOX1, GLA, CDK8, GPRASP3, GID8, GLTPD2, PACSIN2, YPEL2, LDHC, TRAPPC2, ZNF585A, MMS19, RASD2, POLR3F, GABBR2, DYRK1A, SLITRK5, CAMKK1, MAMDC2, MSL1, FAM180B, LRRC56, XYLT2, ZNF540, PDPK1, CHORDC1, ALG8, TTC7B, KPNB1, PARD6A, VPS18, NDEL1, XK, ANKRD29, IDH3A, TOX3, URB1, KCNJ6, CWF19L1, DUSP8, IFFO1, GSPT1, NIPSNAP1, MYBBP1A, ENTPD6, PTPRA, GPRIN2, BCL11B, KCTD13, UBE2S, TRAPPC9, HS6ST3, TAFA2, ZP1, ZNF287, APLP2, PBX3, TBC1D25, FKBP1A, SLC35A2, WASF3, SLC35F4, BMS1, LMNTD2, MN1, PLEKHA5, GLT1D1, KCND1, FBXO10, SPINDOC, CBX8, SOX1, SIRT4, PRMT5, FLCN, RAB3D, GALNT16, GATC, DEGS2, CCNA1, LYSMD2, VAT1, THNSL1, CELF4, ARNT2, ATP6AP2, ATP8A2, TFE3, G6PD, ISM1, SLC7A1, MAP3K9, SLC8A3, ADAMTS5, PDHA1, ALOX15, YARS2, ASTN2, ZFP91, NIP7, GLCE, NETO1, ZNF821, SYT1, AKAP1, GSPT2, HSFX1, KCNB1, ACP2, OTUB1, NRG4, BEX5, DOK6, MMP15, NUTM2E, RBM12, MSL3, BRMS1L, LMTK3, NLRP2, KATNB1, NLE1, C11orf68, INSM2, CBLN4, SULT2B1, L1CAM, STIM1, PTCHD1, GRIN3A, COQ6, INSYN2A, TMC2, SCYL1, GSTO2, STX1B, CACNB3, TUBGCP5, WDR45, CDYL2, CHRNA3, ADRA1D, CEP126, RELCH, VAPA, HSD17B12, SORCS3, ZNF25, UBL4A, KCNN1, RHOT1, PANX2, ACVR1B, TMEM245, VTI1A, PJA1, ZNF610, ZFP92, SLC25A14, OTUD5, PBX4, MINAR1, CHAC1, ZNF223, CABYR, WNT5B, EPB41L3, CTCF, COCH, SGSH, SLC12A6, TCEAL1, GIT2, AP2B1, ESCO1, TMEM185A, PNMA6A, SCN4B, SEC23A, FAM171A2, ZNF416, SLC68A1, MAPK1, FAM117A, PIP4K2C, DIPK1B, RASL10B, TBC1D24, CNFN, RNF34, ATP2A3, FAM209B, MAP2K4, SMG8, RRM1, COMMD3, AMBRA1, ESRRB, NUDT15, NGB, MPP2, RBM18, EEF2, RRN3, PRPF19, KLK10, CDK17, RADX, COL27A1, SCN3B, GNPNAT1, GNE, CHRM4, MYRFL, PGK1, NPTN, SACK1H, DOC2A, SHC2, BCL2L10, GGN, ADAMTS10, AP1S2, CANT1, PRSS8, DEAF1, MAP6, AQP3, CERS3, MACROD2, SRC, TTC9B, CARMIL3, MTUS2, SNPH, TIGD3, CDKL5, WIZ, GRP, CHRNA7, TOX2, ARMCX1, PPP1R13B, DOC2B, ENTREP2, OGFOD1, PRKCG, MARS1, TOM1L1, IRF2BPL, ZNF780B, CIT, PNCK, DCT, EPS8L1, SGCG
Column: elife-70779-fig8-data2.xlsx-Raw_enrichment_results-Unnamed_321
Caption: of the adjusted p-value of each term. See also Figure 8—source data 1 and **Figure 8—source data 2**  Enrichment results of the genes in the consensus module (colored ‘turquoise’)

Genes (347): CHAC1, PRNP, DGKE, SIAE, ALOX15, UBL4A, CCNP, TRHDE, PPM1H, KIF5A, TMEM132D, GGNBP2, ZNF33A, ANKRD29, SLC45A4, NANP, RHOF, ARHGAP32, TPCN2, TPM1, RAP2A, TMSB15A, PDHA1, UBFD1, FRMPD4, SEL1L, CHP1, SIPA1L3, SORCS3, GOLGA8H, ZNF219, PPP2R1A, SCG5, ARL2BP, BMP4, YJEFN3, UPF2, NIPA2, UBE2G1, CARMIL2, DGAT2, SFTPD, SBF1, RASL10B, RAE1, RASSF7, N4BP1, KLK5, CLTC, PTF1A, RPH3AL, TMEM268, GLTPD2, APAF1, UBL3, ZG16B, GALR1, SYP, EPN3, FBXL14, BICDL1, ST8SIA1, GNAO1, GDI1, RPS6KA5, MOCS3, PNPLA5, CELF1, STRN3, SIRPA, SORCS1, ARMH4, ZDHHC22, PNPLA3, LRRK2, PPP1CA, ACTR5, MYO5A, CCL3, ELAC2, LCN15, DKC1, GLG1, CDS2, PRSS36, PHLDB3, THAP11, CDH7, ADAMTS8, UBOX5, HS3ST3B1, KCNIP2, GRIPAP1, KLHL9, GATC, ZNF521, SACS, SPATS2, KCNG1, ACTR1A, DPYSL4, TMX3, MAGEL2, ZBTB7A, ARHGEF25, CBX4, LMNTD2, GPR12, CORO7, ASXL3, KREMEN1, MPZL3, RND1, YPEL2, SULT2B1, DNASE1L1, DBP, CIPC, TOMM40, STK26, HS6ST3, GNRH2, SMC2, TTLL1, AHSA1, SEMA6B, C1QTNF4, NR4A3, SYAP1, MEIOC, KISS1R, PLA2G15, TTC9, SPNS2, LPCAT4, LIN52, MRTFB, PIK3R2, WNT8B, KCND1, CD276, SPTY2D1, KRTAP5-1, POLR1E, ARHGAP36, PPP2R2D, NF2, PANX1, CYP46A1, TMEM70, CSNK2A2, KIAA0753, SPRED3, SHISA9, PACSIN2, TAMALIN, CKAP5, ZNF559-ZNF177, TSC22D3, PPM1F, FNDC3A, PIANP, KCNN1, TMED6, ABCD2, CCDC86, MINK1, GRINA, EEF1A2, CENPN, SLC37A1, KRT23, BIRC2, CDH22, KCNG2, DBNDD1, SSTR1, ATP2A2, TBKBP1, ANKS1B, FHIP1B, OTUD5, SLC25A45, MACROD2, PTGIS, TRIM32, PHF20, CACNG7, KIF23, MED16, ABCC1, ARNT2, PDYN, RTN4RL1, WASF3, PGBDF, CCDC144A, CCDC184, FLRT1, CFAP20, NOL6, ZNF875, ZMYM3, DYNLT3, TLCD3B, TDRD9, SUCLA2, MAPKAP1, SOHLH1, FLRT3, TIMM22, MED9, SLC25A15, PEAK1, SLC26A11, DKK3, ATP6V0C, NAGPA, RASGRF1, PNMA6F, CCNY, BCL7A, RABGAP1, CPNE7, PTPRM, PNMA6A, INSM1, SLC7A8, RNF34, ZNRF1, ZNF630, WDR25, ZNF28, CABP1, ITFG2, PTPRE, CDK8, SYT5, MPP1, TSPOAP1, TMEM132A, G6PC3, ATP2B3, RDH13, KLHDC4, PALM, STT3A, VSTM5, CASK, ZNF845, ARMCX1, PRPF40B, CDCA5, IFNAR1, NBR1, CRABP1, NTS, RALGAPA1, USP35, ANKRD2, ASS1, TMOD2, SYT15, CEMIP, RHBDL3, APOOL, GBF1, KCNC3, RET, KBTBD6, TTC39C, FRRS1L, DCAF11, NAPG, CPLX3, TOMM5, CSNK1G1, SMIM17, GPR158, TIAM1, WARS1, ZSCAN1, GIT1, TM2D3, TRAF3, ARHGAP44, EIF2AK4, CILP2, RBBP9, PISD, SIK2, PLPPR2, CD226, BEX1, TMEM63C, SFXN3, RTL8C, SACK1D, FAM156A, KAT7, CHRM5, ARMCX3, ZNF93, MAPK3, ZNF57, CCDC120, KLF9, WDR13, SF3B2, BTBD6, ZIK1, GSR, CCDC177, CERK, TRUB1, CD99L2, GDAP1L1, MARK2, PTCHD1, RRM1, FBXO33, ACOT9, ACOT4, CBX8, ADPRHL1, C11orf68, EPS8L2, POLRMT, PKNOX2, EIF1AD, MAP3K10, AMBRA1, MMD, DCT, TSPAN18, RBFOX2, ADGRB1, PDK3, RALGPS1, USB1, ARK2N, ABHD8, CCDC106, MC4R, RRP7A, AP1M1, AP1S2
Column: elife-70779-fig8-data2.xlsx-Raw_enrichment_results-Unnamed_322
Caption: of the adjusted p-value of each term. See also Figure 8—source data 1 and **Figure 8—source data 2**  Enrichment results of the genes in the consensus module (colored ‘turquoise’)

Genes (344): ALG1, TMUB2, SPHK2, PARN, CA11, SPATA2L, SLC2A13, CST6, DEAF1, RAB3A, IPO5, SLC35A2, RCOR2, DNAJC5, CACNA1C, FAIM2, PNMA1, PTPRT, NOL4, KCTD1, ATRNL1, FTSJ1, GINS3, RASSF7, PKMYT1, ZNF286A, THNSL1, GPN3, TIPE1, PIWIL4, GPRASP1, SNRPN, ZFAND5, ARMCX3, FBXO33, KATNAL1, PACS1, PRPS2, ATG13, TEDC1, MCAT, ADAM11, UBL4A, KICS2, ZNF671, LIAT1, ARMH3, RABL6, MAPK8IP2, ZNF711, CA4, CDH7, RAI1, PBX3, WASF3, RAB39B, SGSH, WDR25, UBXN8, ZNF569, VPS51, RAB9B, SULF2, XKR7, DACT1, ZNF248, ACOT9, SP6, DDX28, GFOD2, AP4S1, SYNDIG1L, ZNF77, NONO, JPH1, GRIPAP1, RASGEF1A, LRRC49, HDAC5, GLTPD2, ARL4D, NPTX1, EXOSC3, TBC1D22A, KRT17, PCSK2, ASPG, DPF1, CNTN1, CHGB, COX10, ACACA, MMP15, FBXO10, ZDHHC22, LEO1, EPB41L4B, DISP2, NDRG4, NAA20, CACNG8, PIN1, CCL3, MORN4, TRIM72, MAP3K9, ZNF33B, PNPLA3, LOC122526780, STK26, FASTKD5, RHNO1, NUDT15, CPAP, PRSS3, PPP1R16B, STXBP1, ANO1, PSD, C2CD5, PNCK, GARIN5A, SCYL1, ZFP64, RASGRF1, ZNF14, INSYN1, RBBP7, NIPSNAP3B, KBTBD4, BCL7A, GALC, MROH1, SLC8A3, KPNA3, DOC2B, ZNF48, TTC9B, ZNF93, TAF4B, LIPC, AKAP1, ZFP1, CACNA1G, TSPYL2, ELAVL3, RPP25, VPS26B, ADNP, GATD1, ZNF682, PYGB, CCDC183, C17orf75, CBLN1, MYBBP1A, IPO4, STT3A, TMX3, STIP1, ZNF610, MTMR4, ATP6AP2, LYLDT1, RTL6, PLCB1, ZNRF1, ZNF470, RASL10A, ITGA3, RBFA, TFE3, BMAL1, KAZALD1, CLTC, BLTP3B, YWHAH, CORO6, KCNC2, KCNT1, ARCN1, KCNH3, GPR68, SPNS2, STRBP, KRABD4, BRMS1L, HS6ST2, PDPK1, TSNARE1, VWCE, GAD2, SHANK3, EPS15L1, SEC23B, SLC12A6, SLC6A4, AVP, ZNF835, TENM4, PDGFD, EPS8L1, DNAJC28, ZNF468, CIAPIN1, CCKBR, TP53I11, CRK, R3HDM4, KITLG, MAPK3, TUBGCP5, DHRS11, HBE1, STX17, TLNRD1, SLC38A8, B3GNT4, HYLS1, USP12, HUNK, ANXA11, GGNBP2, ATP6AP1, GJD2, CABYR, PACSIN2, IDH3A, SPTBN4, PIK3R2, LBHD2, SLC7A6, GEMIN7, STK35, ZNF280B, ANKRD24, LRRC55, LDOC1, CHRNA7, IFITM10, PRDM12, HS3ST3B1, BRINP1, NGB, WNT11, KLK10, FGF22, DLGAP4, AMFR, FOXRED2, FKBP11, CD6, G6PD, RTF1, DPH1, MBNL2, ARC, CTU2, ZSCAN18, DGKE, XPNPEP1, CHP2, EBF3, MYADM, CA12, KBTBD6, GCH1, PRKCG, ANKS1B, PGBD4, NOB1, EML1, UNC119B, U2AF1, MMP17, ARMCX2, PTMS, RAB12, RBBP9, EDN3, CDIP1, SLC5A2, KCND1, PANX1, RYR1, PIF1, SH3KBP1, HIF1AN, DPYSL4, TBC1D10C, WDR45, LRFN5, ZNF575, OPCML, SUPT16H, KDM2B, STK32C, BRCC3, TMED8, DCUN1D2, PPP6R1, FDXACB1, TSGA10IP, GABRQ, SLC66A2, SORCS1, NETO1, NR4A1, GNAL, C17orf107, SERINC3, SFXN2, PTPN20, SEC61A2, FLRT2, KBTBD7, TRPC5, PDK3, MISP, ZP1, ARK2C, PPP1R3F, CHP1, CBX4, SLC9A7, PTPN5, ACP2, POLR2E, CDKN2A, NRGN, TTLL1, BEGAIN, CABP7, PIP4K2C, RAB35, DDA1, RAB22A, PLD6, ASTN2, MINAR1, ZNF410, ATP2B3, PPP1R3E, PGAP6
Column: elife-70779-fig8-data2.xlsx-Raw_enrichment_results-Unnamed_323
Caption: of the adjusted p-value of each term. See also Figure 8—source data 1 and **Figure 8—source data 2**  Enrichment results of the genes in the consensus module (colored ‘turquoise’)

Genes (344): SLC22A17, DEGS2, RNF128, SAMM50, TTC19, CCDC157, HYLS1, DHRS11, UBE2R2, LPCAT4, DEAF1, ZBTB45, GMPR2, BMS1, VPS33A, PRPF40B, PPM1E, POLR2C, TRAPPC2, SRC, KCNB1, SLC43A2, PIWIL4, BEGAIN, KCNG1, FUT1, CKAP5, FBXW2, FANCM, DDX25, SPINT2, PVALB, GRIPAP1, NRG1, DCAF10, SLC24A3, TCERG1L, EXOSC2, NPIPA7, PSCA, TRIM32, KLC2, IL11, TCEA2, THAP11, SLC35E1, AKAP6, SHC2, SH2D3C, CDH2, ARMCX2, KBTBD7, FAM161B, CA12, ADGRB1, HS6ST2, ZNF33A, AHSA1, RACGAP1, LRRK2, DNAJA4, NOP56, POLR2E, ZNF239, GFRA1, EIF5, ARNT2, AS3MT, NAPB, LTBP4, PITPNM1, FBXO22, GTPBP3, GVQW3, ARHGEF25, TSPAN9, PI4K2A, MAPK6, RUNDC3A, C1QTNF4, ZCCHC12, SHFL, ZNF93, SIRAL2, SYT15B, FHIP1B, ULK1, RLIM, CHAMP1, CES5A, BLTP3B, UBE2L5, HSPH1, GABRB3, PDE4C, SHANK2, ANKRD42, GATC, CSNK2A2, GDAP1, ELAVL2, PPHLN1, CA11, G6PD, SCG5, PTPN3, ANKRD26, RTN4RL2, TOM1, SSTR1, ZCCHC18, UBOX5, LIAT1, AREL1, PIGQ, AP1B1, MRM1, GPR158, TFE3, SAFB, NHS, CDYL2, MCTS2, NF1, TOMM34, DNASE1L1, CAPN12, MCAT, PORCN, FAM216A, STK32C, ZNF843, TOM1L2, ZNF66, IKBKG, RBFA, PNPO, SYT5, XRCC1, ST8SIA5, TAB3, TMSB15A, STARD5, PKNOX2, FLCN, ZNF653, SLC9A7, RALGPS1, CAPN1, ZNF528, AJM1, PLPPR3, TTLL12, RAB2B, ZSCAN1, ACTR6, TMLHE, RASL11A, ACBD4, GPR162, SHD, ATP2B1, RUSF1, TRIM37, MEIS2, ATP8A2, CACNG8, INSC, SPIRE2, TMEM179, LZTS3, CEND1, VAPA, EPS8L2, SLC26A11, TAFA5, SNX32, CACNA1F, GNS, RHOT1, PHLDA2, LRRC10B, DDX6, PLK5, OTUB1, CHM, THAP10, HPS6, RAB39B, RRP1B, BTRC, BAIAP2, TLE6, GPRASP2, CLDN6, PRKCG, CAMSAP1, DOK6, APBB1, FKBP4, ASPDH, GLB1L3, NUP93, DUSP3, PRPF19, LSM14B, ZG16B, CFAP61, VWCE, RABL6, PDZD7, PDCD7, TRMT6, MAP7D2, GAL3ST3, RAP2A, MBTPS1, MPPE1, DLK1, CDADC1, PNMA3, DLEU7, SCX, TTC9, TMEM185A, PLCXD1, SPATA7, ZDHHC13, WDHD1, DOK5, ZNF521, SCML2, DAAM1, RHOF, PEG3, PPP1R37, STK24, LTBP2, CCDC88C, SRSF6, ZNF286A, LRIT2, KCTD1, SMNDC1, GNAS, PWWP3B, SESN3, PSMD11, VAT1L, MAGEL2, BCAT1, RTF1, SMPD3, CACNB3, PNCK, KCNK4, MOCOS, ARF3, IFNAR1, MDGA2, TRPM2, B3GNT4, RSPH14, CACNG3, NOMO1, LILRB5, HERC1, FBXL15, GEMIN4, ZNF689, TOMM5, ACLY, GART, VPS26B, INVS, TADA2A, ZNF845, C9orf40, MINAR1, CAMTA2, ABAT, MTFMT, CYP24A1, CDT1, SHANK3, TM9SF4, ISM1, ZNF48, KNSTRN, XPNPEP1, CDK16, PDK3, GRIA4, KRT86, STOML1, DENND1A, PDK2, PPP2R1A, PRDM11, SAMD15, ZW10, TBC1D16, RAD23B, EXOSC6, CDC123, OTUD5, MINK1, ZNF540, CA10, RGS6, PTRH2, SPPL3, TOP1, NUDT11, GPR12, OSBPL8, MAGED2, NIPA2, MTRF1, CASK, GDI1, LTK, GGNBP2, PALM, PWWP2B, PTGR3, SSBP4, HPRT1, TNK1, DNAAF2, ALOX15, B4GALNT1, EIF1AD, TMED8, MADD, SYP, ATXN7L3, TMC2, GOT2, EPX, SGSM2, SLC7A6, APPBP2, MGRN1
Column: elife-70779-fig8-data2.xlsx-Raw_enrichment_results-Unnamed_324
Caption: of the adjusted p-value of each term. See also Figure 8—source data 1 and **Figure 8—source data 2**  Enrichment results of the genes in the consensus module (colored ‘turquoise’)

Genes (346): DENR, EXOSC3, PDZD4, ECPAS, GPC3, ZSCAN18, APBB1, CBLN2, P3H3, MISP, CATSPERG, MED16, TIMM22, YPEL4, YPEL2, USP12, CDYL2, AARS1, CBFA2T3, ZNF41, MAGED4B, MPP3, LONP1, TAF4B, PPP1R3F, BEX1, SLC5A2, RNASEH2B, EPS8L2, FBXO33, CARNMT1, FHOD3, C10orf95, FIBCD1, IPO5, CEP170B, SLC9A7, TBC1D25, TSPOAP1, RAI2, MC1R, CDKL5, ACSL4, CEMIP, CARS1, CFAP119, C2CD4C, IKBKG, DDX25, ALDH1B1, DACT1, LRRC10B, APPBP2, GABRA5, PDXDC1, CDH8, VPS53, FRY, ENTPD6, SAMM50, ZNF430, GJD2, DHRS11, TPX2, UPK2, CDH2, MACROD2, TMEFF1, ST6GALNAC6, MPPED1, INPP5A, TIGD3, ACR, NPIPA9, RACGAP1, PABIR2, WNT10B, KRAS, RTN1, C17orf75, MAPK8, INSM1, ZNF385C, CILP, BRINP1, CELF1, NEFH, AKAP11, CCNE1, ALKBH5, TUBGCP5, CDK5R1, SIPA1L3, CABP1, GCAT, FLT3, RNF6, CSNK1G1, MBD1, TTLL12, AURKA, TRIM37, THYN1, NRSN2, ZC2HC1A, JPH4, PWWP2B, CCDC144A, TTC5, NUMBL, NOP9, RBFOX1, WASHC2C, ZNF213, FAM171A2, C17orf107, ASIC1, CDH3, SGSH, CACNG7, RPAP1, ATP9A, TMLHE, ATRN, PPP6R1, FLYWCH1, PPTC7, FMNL1, ANO4, LANCL3, NDN, NRG4, AVP, ICAM5, GINS3, GAL3ST3, NAV3, TTI1, EXOC3L2, TOX4, PRMT7, NCR3LG1, TBC1D30, MSANTD4, HSDL1, B4GALT5, PUS1, STT3A, C11orf68, GNAL, TRIP11, METTL2A, HERC1, CSTPP1, ZNF610, FLCN, FMN1, CRABP1, CDK16, CAMKK2, STIP1, WARS1, FBXW5, VWA8, KCNQ2, ARL2BP, SF3B2, TLE5, NELL1, MEIS2, LHX2, AGAP2, KRT8, FGF8, ITFG2, UBL4A, MED9, SYT7, MBOAT7, MAP3K9, PIGT, AP1S2, CAPN5, LMAN1L, STXBP1, LHB, LY6K, SYP, SENP8, NAA20, RILP, VN1R1, FASTKD5, SFXN3, ZFP3, RAB40C, LOC102724594, SMNDC1, GNAZ, ITPKA, CBLN4, CACNA1G, SLC5A3, TULP2, LIN7B, ARNT2, MAGEE1, CALM1, RPS6KA3, ACTR6, POLR2A, SLC25A22, ACACA, ARC, DNAAF2, KCND1, B3GLCT, BEX5, CAMK1D, XK, ABITRAM, RAB14, GLTPD2, DLK1, PTPRT, BCL7A, LSM14B, TUSC1, RUNDC3A, ADNP2, ACYP1, MYADM, DUSP26, ESRRB, MED26, ASMTL, DKC1, CENPN, COQ6, ZFYVE1, NAPB, ZNF267, ZNF69, PPHLN1, ARHGDIA, KIF3B, MASTL, KLK10, MEX3B, CNNM2, GART, PCCA, SSBP4, FBXL19, TMEM250, BCL2L10, PRR15L, TESMIN, CCSER2, PALM, NUDT4, STEEP1, TMEM132A, BEAN1, RTTN, SPMIP5, SCRT1, CDON, DUSP5, CADM1, CNIH2, ZNF304, TRIM3, SAMD15, TFE3, CATSPERZ, SYT13, ZNF33B, ALG12, SPRED1, B4GALT6, PPRC1, GAD2, BAHD1, TSC22D3, ZNF28, PCBP3, USP7, HSP90AA1, RTN4RL2, SEL1L, PAK3, RHBDL3, PNMA6A, DIAPH2, PDXK, LENG9, NAGPA, HACD3, HLF, RNF215, AJM1, KLHDC2, AFG3L2, NPTX1, KCNG2, RND1, KPNA3, KDM8, NOP56, CBARP, AHSA1, PARVB, TRMT61A, ZNF714, FSD1, GLB1L2, RASD2, DOK4, CCND2, SRP54, ELL, ZNF223, UBAP2, TOX2, PPP2R2D, EDC4, CNTN5, ZNF628, LAMP5, RET, REXO1, UBQLN2, DLG2, GATD1, MNT, FBXO27, HSPH1, GTSE1, AVPI1, AMFR, KRTAP5-7, PUS7L, CENPV, DUSP14, MAP1S
Column: elife-70779-fig8-data2.xlsx-Raw_enrichment_results-Unnamed_325
Caption: of the adjusted p-value of each term. See also Figure 8—source data 1 and **Figure 8—source data 2**  Enrichment results of the genes in the consensus module (colored ‘turquoise’)

Genes (345): KDM2B, BRCC3, DNASE1L1, ESRRB, CCDC3, TCEAL1, INSM1, ST3GAL2, CMIP, SH2D3C, NUP88, PPM1E, CMTM4, IGHMBP2, PNMA6F, MAGEL2, CSTF2, UNC5D, KL, SEC14L4, ATRX, GALNT9, NDRG4, LBHD2, RAD51AP1, SYT5, EIF1AD, GRIPAP1, ATP1A3, LZTS3, CHRM5, ENOX1, XK, REX1BD, ZNF544, SYTL2, SLC26A11, AP2A2, AMER1, ESRRA, KREMEN2, C17orf75, AGAP2, PRICKLE1, SYT7, RAB18, B3GAT1, GSG1L, FBXW2, MARCHF9, ZFYVE27, CARMIL3, MPP7, STARD5, NMRK1, ALG1, GDPD1, SPATA7, DLEU7, SS18L1, NOB1, CELF4, SYT1, YPEL4, UBAP1, MMD, SNCG, EFNA2, DAGLA, ELK1, MPPE1, GATD3, KCNIP2, ANO5, GGN, ACE, USP27X, PAK5, TEX30, ACP2, SLC9A6, PDCD7, ARIH1, ZNF215, PARVB, TMEM245, BEAN1, TUBB3, TP53TG3D, CEND1, ZNF528, BMS1, CDON, ACRV1, FXR2, HSPA12A, SCML2, ZGLP1, STX1B, RRN3, SRSF6, EEF1A2, C20orf203, SPRY3, PDHA1, GNB3, SEC16A, TRIM3, KISS1R, BCR, L1CAM, PLPP7, MAFG, DGKH, HSP90AA1, BAIAP2, G6PD, ZNF106, SIX4, GEMIN4, MEX3B, KBTBD3, PLPPR1, RBM20, PITPNM3, CACNG8, ANKRD27, LRFN5, SF3B2, GAREM1, ZNF287, KCNK4, KCNH4, UBE2Z, SCAI, NUDT21, GNA11, MINK1, DPF1, DCX, WASF3, ADGRA1, R3HDM4, RNF34, SPPL3, DCAF10, SULT4A1, SHC2, KCTD1, KCNN1, ZNF749, ESRP2, HACD3, MPP2, ATRN, CA10, ZNF549, RHNO1, SLC5A3, ANKRD54, TRIB3, KRT18, WDR25, INTS6, PANX2, C19orf73, PSCA, WFDC2, CUX2, ASMTL, RTL6, HAS1, LTK, PAK1, NF2, SLC32A1, SYP, FBXW5, B4GAT1, MAN1B1, ABCB9, KLF16, ZNF180, MLLT1, TBC1D3L, NBEA, GID4, SLC39A4, LENG9, INSM2, SYNDIG1, SNRPN, RPUSD4, STIM1, KRTAP5-8, RWDD2B, EGLN2, BAG5, RPA1, KAZALD1, NETO1, LGMN, MRPL42, PYGB, TTC7B, PPP1R3F, ACAD8, LHB, KRABD5, SKA1, CDKL1, SLC68A1, CRK, CENPN, SEH1L, DDN, CDC25B, ZNF878, IRF2BPL, ADAM11, RASL11A, NOLC1, TMEM132E, THEM6, DAB2IP, KLC2, C17orf107, EFL1, ALG12, DHX40, TM7SF3, MARK4, NYNRIN, SEPTIN6, CAMTA2, MEIS2, TRPC6, TMEM38A, NLGN4X, GNPTAB, REM2, GPRIN2, PLAA, PRKCG, RGS6, WDR13, SLC25A45, RTN4RL2, BCAS3, FAM171A2, IGFBPL1, VSTM2B, GNB5, SPATA2, TADA2A, LRFN1, DPYSL4, MRM1, ANKRD26, RAI1, MAP2K1, INA, DNMT3B, BRSK1, CX3CL1, ADAD2, KATNB1, MAP3K14, ZNF263, ALKBH1, YEATS4, INPP5A, SIM2, DYNLT3, RHBDL1, COL6A1, SYAP1, TMEM266, RASGRP1, AURKA, METTL22, SMPD3, ZNF493, GABRG3, GPRASP1, C2CD4C, CCDC106, NUDT10, FLCN, RPUSD2, LIN7B, SLC37A4, DKC1, CAMKK1, MPZL3, ZNF778, STMN2, CSNK1G1, MPND, RASGEF1A, KCNJ11, DNAJC25, LIN52, SPRED1, PCSK2, JKAMP, STK24, USP11, SOCS7, SLC7A1, AVP, MIEF2, CLP1, GRIN2A, SAMM50, FBXL19, PARP2, SLC35C1, ULK3, TRPC5, SMARCD1, PLPPR3, B3GNT4, GDE1, TMEM117, CPEB1, CSTF1, PSMD11, NAPB, PKMYT1, GPR173, HPRT1, AHNAK2, PIP5KL1, FOXRED2, ZNF468, CD6, RIOX1, ARF3, KLHDC2, ANO4, MBTPS2, DUSP5, ERCC6, FITM2
Column: elife-70779-fig8-data2.xlsx-Raw_enrichment_results-Unnamed_326
Caption: of the adjusted p-value of each term. See also Figure 8—source data 1 and **Figure 8—source data 2**  Enrichment results of the genes in the consensus module (colored ‘turquoise’)

Genes (342): WDR44, ZNF534, SYNDIG1, PGK1, TMEM117, FRRS1L, ELK3, RRM1, AQP11, ST6GALNAC6, CDK5R1, BBS4, PSPN, MYO5A, PRMT1, CNTNAP3, WAC, DUSP14, PIP5K1C, NOG, METTL1, GLB1L3, PABIR2, CABP7, HLCS, SYNDIG1L, ZFP92, DYRK1B, MBOAT7, GNPTAB, HYOU1, MED16, BTRC, CCDC47, PANK2, CPEB1, MAGEC3, PDGFD, HEY1, ADISSP, RAB39B, HOMER2, ACACA, PARVB, PDZD8, NUP50, SIN3B, LETMD1, NDN, SACK1G, PDCD11, ZWILCH, PPFIA3, AJM1, NDUFA9, STK32C, FDX2, EFTUD2, CAMTA2, KIFC2, LY6K, ARHGDIA, KLF16, HYLS1, BRMS1L, ZNF512B, MPP1, TFE3, FGD1, EPN1, SULT1A2, PIP4K2B, ME3, FANCF, ACOT9, IL34, RS1, MEIOC, ACTR1A, AASDHPPT, ZNF668, SPRED1, SHROOM2, CSTF1, MARCHF9, SLC24A3, SLC12A6, PLA2G15, TRAF3, GRIN1, TMEM186, CAMKK2, ATL1, BCAS4, GNG10, ACOT8, RPS6KA5, GDI1, BRCC3, ADRA2A, PIF1, KLHL33, SOCS7, NAPB, ATP6AP2, C17orf107, LIG3, STS, CLTC, RNASEH2B, BAIAP2L2, RBM23, RHEBL1, HECTD4, FOSB, SCYL1, ARMH3, ZNF239, CACNG8, ALDH1B1, NECAB2, TSPAN9, ATP6AP1, LRRC57, MOAP1, PNMA1, SLC29A2, IKBKG, CMIP, FSIP1, KLHL26, RTN1, MASTL, ZNF208, CDH2, ZNF630, NBEA, YWHAB, TLK2, RAB27B, ZFP90, AP2A2, DLK1, VPS33A, OPTN, NELL2, PVR, SYT15, GOT2, KLLN, PPP1R13B, AKAP11, MADD, KCTD4, CEP126, NUDT10, EXOSC6, MEX3B, CYP2A6, EFNB2, RET, ZNF845, UBL3, EFNB3, TM9SF2, SH3KBP1, FLT3, TMEM255A, VWCE, PTGR3, ENTPD6, STXBP6, MLX, MAP2K1, MADCAM1, SPINT2, RAD51, PNPLA3, ZNF530, SFRP5, CA7, TRIM37, FAM219B, BRF2, LIN7A, RPS6KA4, CATSPERZ, CCNE1, CRK, MED9, IQSEC3, KISS1R, OGDHL, WDR88, VPREB3, AP5S1, ABCC1, IL13RA2, IRF2BPL, CNIH2, MAPRE2, REXO5, CLDN6, PEAK1, PPP1R3F, TSPAN7, OGFOD1, VPS35, BMERB1, LZTS3, SLC43A2, MAN1B1, SYN1, DHPS, UBXN6, PKMYT1, APBA2, USP5, EIF5, PSMD11, ARFIP2, CPNE7, DCAF4, MAST3, DNMT3B, POLE, CPNE6, PGAP4, HSPA5, SPRYD3, KNDC1, DDN, RPAIN, JAG2, ARID3C, ZFY, RBM20, LYNX1, PACS1, SEL1L, SLC25A22, LHX6, TTPAL, PITPNM2, TIGD7, POLR2C, AIRE, SYT4, TIMM8A, TMEM121B, LSM12, TSPYL2, RBBP7, NLRP2, RBFOX1, TMEM59L, YPEL2, GPR12, ZNF574, ASXL3, LIN7B, SLC25A25, ZDHHC5, ZFP3, MAB21L1, NUDT11, GALR1, ATP7B, SPRED3, SNAP25, CRHR1, EIF4ENIF1, SRXN1, HRH3, FEN1, SLC38A6, POLR2E, GPRASP2, GID4, ATF7IP2, ELOVL3, USB1, ENDOV, PLD6, MUC6, TPCN2, ZNF416, NOTUM, ABCC8, ZC4H2, TMPRSS6, OSTF1, GABRB3, RAE1, BMAL2, SHC2, ADGRA1, PARPBP, TTC8, GNA11, TPX2, DOP1B, ATP2A3, RPUSD4, ZNF41, TSLIG3B, PPP1R16B, RNF121, POMT1, CMTM1, RTN4RL1, URB1, ESCO1, CRY2, SBF1, WDR24, DDX6, MEAK7, RHOF, RTL6, DAGLA, SLC35A2, PTPRR, VCPKMT, AFG3L2, LINGO2, CIPC, DCLK1, DRG2, GAL3ST3, MAP1LC3A, RAB22A, CLP1, RIC3, ERVK3-1, MDGA2, MOV10L1, KIAA0753, RAB14, UBE2S, PHOSPHO1, KIRREL3
Column: elife-70779-fig8-data2.xlsx-Raw_enrichment_results-Unnamed_327
Caption: of the adjusted p-value of each term. See also Figure 8—source data 1 and **Figure 8—source data 2**  Enrichment results of the genes in the consensus module (colored ‘turquoise’)

Paper: PMC9005191 (part 36 of 167)
